Paper: PMC11577995
Source: Rummagene, which extracts columns of genes from supplementary tables. Genes are given as human symbols even where the study used another organism, and not in the table's order.

Column: PSYG-24-404.nxml-Table_2-Unnamed_0; PSYG-24-404-s001.docx-0-; PSYG-24-404-s001.docx-1-; PSYG-24-404-s001.docx-2-
Genes (6): BAG6, C6orf47, CLIC1, GPANK1, MSH5, PRB3
